Paper: PMC13791364 (part 2 of 3)
Gene lists read by software from the paper's tables and supplementary files (Rummagene). Names were converted to human gene symbols, whatever the organism studied; row order is not kept.

Column: JEV2-15-e70394-s001.xlsx-Venn-Gene_names_2
Genes (1181): A2ML1, AAAS, AARS1, ABCB6, ABCC1, ABCC2, ABCC4, ABCC5, ABCF1, ABCF3, ABCG2, ABI1, ABTB2, ACAT2, ACLY, ACO1, ACSL4, ACTA1, ACTB, ACTG1, ACTN1, ACTN4, ACTR2, ACTR3, ADAM10, ADAM15, ADAM17, ADAM9, ADCY9, ADSL, ADSS2, AGFG1, AGRN, AHCY, AHCYL1, AHNAK, AHSA1, AIDA, AKR1A1, AKR1B1, ALDH16A1, ALDH3B1, ALDH9A1, ALDOA, ALDOC, ALPL, ALPP, ANKH, ANLN, ANTXR1, ANXA1, ANXA11, ANXA2, ANXA3, ANXA4, ANXA5, ANXA6, ANXA7, AP1B1, AP2A1, AP2A2, AP2B1, AP2M1, APEH, APPL1, APRT, ARF1, ARF6, ARG1, ARHGAP1, ARHGAP18, ARHGAP35, ARHGAP39, ARHGDIA, ARHGEF1, ARHGEF7, ARL8B, ARPC1B, ARPC3, ARPC4, ARRDC1, ASNS, ASS1, ATAD3C, ATIC, ATP11A, ATP11C, ATP13A3, ATP1A1, ATP1B1, ATP1B3, ATP2B1, ATP2B4, ATP2C1, ATP5F1A, ATP5F1B, ATP6V0A1, ATP6V0A2, ATP6V0D1, ATP6V1A, ATP6V1B2, ATP9A, ATRN, ATXN10, AXL, AZGP1, B2M, BACE2, BAIAP2, BAIAP2L1, BASP1, BCAM, BCL2L12, BLVRA, BLVRB, BMPR1A, BROX, BSG, BST2, BTN2A1, BUB3, BZW1, BZW2, C2, CA9, CAB39, CACYBP, CAD, CADM1, CADM4, CALD1, CALR, CAND1, CANX, CAP1, CAPG, CAPN1, CAPZA1, CAPZB, CARMIL1, CARS1, CASK, CASKIN2, CASP14, CAST, CAT, CAV1, CBARP, CBR1, CBS, CCNY, CCNYL1, CCT2, CCT3, CCT4, CCT5, CCT6A, CCT7, CCT8, CD109, CD151, CD276, CD44, CD46, CD47, CD55, CD58, CD59, CD63, CD81, CD82, CD9, CD99L2, CDC123, CDC37, CDC42, CDC42BPA, CDC42BPB, CDC42EP4, CDC50A, CDCA3, CDK1, CDSN, CELSR2, CEMIP2, CEP55, CFB, CFI, CFL1, CFL2, CHMP2A, CHMP4B, CHMP6, CIB1, CIT, CKB, CLIC1, CLIC4, CLMP, CLTC, CLU, CMBL, CMIP, CMPK1, CNDP2, CNNM3, CNOT12, CNP, COL12A1, COL18A1, COL4A1, COL4A2, COL5A1, COL6A1, COL6A3, COPA, COPB1, COPG1, COPS4, CORO1B, CORO1C, COTL1, CPD, CPM, CPNE1, CPNE3, CPNE8, CPS1, CRABP2, CRK, CRLF1, CSDE1, CSE1L, CSK, CSNK1G3, CSPG4, CSRP1, CSTA, CSTB, CTDSP1, CTH, CTNNA1, CTNNAL1, CTNND1, CTPS1, CTSD, CTSZ, CTTN, CUL3, CUL4A, CXADR, CXCR4, CYFIP1, CYRIB, CYSTM1, DAAM1, DAB2, DAG1, DARS1, DBN1, DBNL, DCD, DCTN1, DDAH1, DDAH2, DDB1, DDR1, DDX19A, DDX21, DDX3X, DDX5, DHX15, DHX9, DIAPH1, DIP2B, DLG1, DLG3, DMD, DNAJA1, DNAJA2, DNAJB4, DNAJC7, DNM2, DOCK1, DOCK10, DOCK5, DOCK7, DOCK9, DPP3, DPYSL2, DRG1, DSC1, DSG1, DSG2, DSG4, DSP, DSTN, DTNB, DYNC1H1, DYNC1I2, DYNC1LI1, ECEL1, ECPAS, EDIL3, EEF1A1, EEF1B2, EEF1D, EEF1G, EEF2, EFHD2, EFR3A, EFR3B, EFTUD2, EGFR, EHD1, EHD2, EHD4, EIF1AX, EIF2S3, EIF3A, EIF3B, EIF3C, EIF3D, EIF3E, EIF3G, EIF3H, EIF3I, EIF3L, EIF3M, EIF4A1, EIF4A3, EIF4B, EIF4G1, EIF4H, EIF5, EIF5A, ELMO2, ELP1, EML2, ENAH, ENG, ENO1, EPB41, EPB41L1, EPB41L2, EPHA2, EPHB4, EPPK1, EPRS1, EPS15, EPS15L1, ERBB2, ERBIN, ERC1, ERP44, EZR, F10, F11R, FABP3, FAM120A, FAM171A2, FAM234A, FARP1, FARP2, FAS, FASN, FBLN2, FDPS, FERMT1, FERMT2, FH, FKBP1A, FKBP4, FLNA, FLNB, FLOT1, FLOT2, FLVCR1, FMNL1, FMNL2, FN1, FOLR1, FRMD8, FSCN1, FTH1, FYN, G6PD, GALK1, GALNT2, GAPDH, GART, GCN1, GDA, GDI1, GDI2, GFPT1, GGCT, GGT1, GIPC1, GLG1, GLOD4, GLRX3, GMPS, GNA11, GNA13, GNAI1, GNAI2, GNAI3, GNAO1, GNAQ, GNAS, GNB1, GNB2, GNB4, GNG12, GNS, GOLGA7, GOT1, GOT2, GPC1, GPI, GPR37, GPRIN1, GRB2, GRK6, GSDME, GSK3B, GSN, GSPT1, GSR, GSS, GTPBP4, GYS1, H1-2, H1-4, H1-5, H2AC14, H2BC13, H3C15, H4C1, HARS1, HBB, HDLBP, HEBP1, HGH1, HIP1R, HLA-A, HLA-C, HMGCS1, HNRNPA1, HNRNPA2B1, HNRNPC, HNRNPH1, HNRNPK, HNRNPU, HP, HPD, HPX, HRAS, HSP90AA1, HSP90AB1, HSP90B1, HSPA1B, HSPA4, HSPA4L, HSPA5, HSPA8, HSPA9, HSPB1, HSPD1, HSPG2, HSPH1, HTATIP2, HTRA1, IARS1, ICAM1, IDE, IDH1, IFITM1, IFNGR1, IGF1R, IGF2R, IGK, IGSF3, IGSF8, IL10RB, IL17RA, IL1RAP, IL6ST, ILF3, ILK, IMPA1, IMPDH2, INPP5A, INPPL1, INSR, IPO5, IPO7, IPO9, IQGAP1, IQGAP3, IST1, ITGA1, ITGA2, ITGA3, ITGA6, ITGAV, ITGB1, ITGB3, ITGB5, ITIH4, ITSN1, ITSN2, JAK1, JUP, KIAA0040, KIDINS220, KIF14, KIF23, KIF5B, KIFBP, KIRREL1, KLHL13, KPNA2, KPNA3, KPNA6, KPNB1, KPRP, KRAS, KRT18, L1CAM, LAMA1, LAMA5, LAMB1, LAMC1, LAMP1, LAMP2, LANCL1, LAP3, LARP1, LARS1, LASP1, LDHA, LDHB, LDLR, LGALS3, LGALS3BP, LGALS7, LIFR, LIMA1, LIN7C, LLGL1, LLGL2, LMAN1, LMNA, LMO7, LOXL2, LPP, LRP6, LRPPRC, LRRC1, LRRC15, LRRC57, LRRC8A, LSR, LSS, LTA4H, LYN, LYPD3, LYPLA1, M6PR, MACF1, MAGED2, MAMDC2, MAP2K1, MAP2K2, MAP4K4, MAPK1, MARCKS, MARCKSL1, MARK2, MAT2A, MCAM, MCC, MCM5, MDH1, ME1, MELTF, MEP1A, MET, MICA, MIF, MINK1, MISP, MME, MMP15, MOB1A, MPP7, MPZL1, MRI1, MSLN, MSN, MTHFD1, MTOR, MVB12A, MYG1, MYH10, MYH9, MYL6, MYO10, MYO1B, MYO1C, MYO1E, MYO9B, MYOF, NAA15, NAA50, NACA, NAMPT, NANS, NAP1L1, NAP1L4, NAPA, NAPRT, NARS1, NCAPD2, NCK1, NCKAP1, NCS1, NCSTN, NDC1, NDFIP2, NDRG1, NECTIN2, NF2, NHERF1, NHERF2, NHS, NHSL3, NIBAN1, NIBAN2, NIT2, NME1, NME2, NOP2, NOS1AP, NOTCH1, NOTCH2, NPEPPS, NPM1, NPR1, NPR3, NPTN, NQO1, NRAS, NRDC, NSF, NSFL1C, NT5E, NTMT1, NUCLEOLIN, NUDT5, NUMB, OBSL1, OLA1, OSBP, P4HB, PA2G4, PABPC1, PACSIN2, PACSIN3, PAFAH1B1, PAICS, PAK2, PAK4, PALLD, PALM, PAPSS2, PARK7, PARP1, PARVA, PCBP1, PCBP2, PCDH17, PCDH7, PCNA, PCSK9, PDAP1, PDCD10, PDCD5, PDCD6, PDCD6IP, PDE10A, PDIA3, PDIA4, PDLIM1, PDLIM5, PEBP1, PFAS, PFKL, PFKM, PFKP, PFN1, PGAM1, PGD, PGK1, PGLS, PGM1, PHACTR4, PHGDH, PHLDB1, PHLDB2, PI4K2A, PI4KA, PIP4K2A, PIP5K1A, PITPNB, PKM, PKN2, PKP1, PKP3, PLAUR, PLCB3, PLCD3, PLCL2, PLD1, PLD3, PLEC, PLIN3, PLK1, PLOD2, PLS3, PLSCR1, PLSCR3, PLXNA1, PLXNB2, PLXND1, PMM2, PNP, PODXL, POF1B, PPAT, PPFIA1, PPFIBP1, PPIA, PPIB, PPM1H, PPP1CA, PPP1R12A, PPP1R14B, PPP1R16A, PPP1R18, PPP2R1A, PPP2R2A, PPP2R5D, PPP3CA, PRDX1, PRDX2, PRDX5, PRDX6, PRKAR1A, PRKDC, PRMT1, PRNP, PROCR, PROSER2, PRSS23, PRSS56, PSAT1, PSEN1, PSMA1, PSMA4, PSMA5, PSMA6, PSMA7, PSMB4, PSMB5, PSMB6, PSMC1, PSMC2, PSMC6, PSMD1, PSMD11, PSMD12, PSMD2, PSMD3, PTGFRN, PTP4A1, PTP4A2, PTPN11, PTPN23, PTPRA, PTPRF, PTPRJ, PTPRK, PTPRS, PUF60, PVR, PXDN, RAB10, RAB11B, RAB13, RAB14, RAB1A, RAB1B, RAB20, RAB21, RAB22A, RAB23, RAB2A, RAB34, RAB35, RAB4A, RAB5C, RAB6A, RAB7A, RAB8A, RAB8B, RAB9A, RABGGTB, RAC1, RACGAP1, RACK1, RALA, RALB, RAN, RANBP1, RAP1A, RAP1B, RAP2B, RAP2C, RAPH1, RASA2, RASA3, RASAL2, RBBP7, RDX, RHBDF2, RHEB, RHOA, RHOB, RHOBTB3, RHOC, RHOF, RHOG, RIPOR1, RNF13, RNF149, RNH1, RNPEP, ROBO1, ROCK1, ROCK2, ROR1, ROR2, RP2, RPL10, RPL10A, RPL11, RPL12, RPL13, RPL13A, RPL14, RPL15, RPL17, RPL18, RPL18A, RPL19, RPL21, RPL22, RPL23, RPL23A, RPL24, RPL26, RPL27, RPL27A, RPL28, RPL29, RPL3, RPL30, RPL31, RPL32, RPL34, RPL36, RPL36AL, RPL37A, RPL4, RPL5, RPL6, RPL7, RPL7A, RPL8, RPL9, RPLP0, RPLP2, RPN1, RPS10, RPS11, RPS12, RPS13, RPS14, RPS15, RPS15A, RPS16, RPS17, RPS18, RPS19, RPS2, RPS20, RPS21, RPS23, RPS25, RPS26, RPS27, RPS28, RPS3, RPS3A, RPS4X, RPS5, RPS6, RPS6KA3, RPS7, RPS8, RPS9, RPSA, RRAS, RRAS2, RRM1, RRM2, RSPRY1, RTCB, RTN4RL2, RUVBL1, RUVBL2, S100A10, S100A11, S100A4, S100A8, S100A9, SCAMP1, SCAMP3, SCARB1, SCARB2, SCRIB, SDC1, SDC2, SDCBP, SELENBP1, SEPTIN11, SEPTIN2, SEPTIN7, SEPTIN9, SERBP1, SERPINB1, SERPINB12, SERPINB3, SERPINB5, SERPINB6, SERPINH1, SF3B3, SFN, SH3BP4, SH3GL1, SHC1, SHMT2, SLC12A2, SLC12A7, SLC16A1, SLC16A3, SLC16A6, SLC19A1, SLC1A4, SLC1A5, SLC22A5, SLC25A5, SLC26A2, SLC26A6, SLC29A1, SLC2A1, SLC2A3, SLC30A1, SLC31A1, SLC38A1, SLC38A2, SLC39A1, SLC39A10, SLC39A6, SLC3A2, SLC43A1, SLC43A3, SLC44A1, SLC44A2, SLC46A1, SLC4A2, SLC4A7, SLC52A2, SLC5A3, SLC5A6, SLC6A6, SLC6A9, SLC7A1, SLC7A11, SLC7A2, SLC7A5, SLC7A6, SLCO4A1, SLK, SMC2, SMC4, SMOC1, SMPDL3B, SNAP23, SNAP25, SNAP29, SND1, SNTB1, SNTB2, SNX17, SNX5, SNX9, SOD1, SORBS2, SORD, SPAG1, SPART, SPECC1, SPTAN1, SPTBN1, SQSTM1, SRC, SRGAP1, SRGAP2, SRI, ST13, STAM, STAT1, STAT3, STEAP3, STIP1, STK10, STK24, STK26, STOM, STON2, STRAP, STUB1, STX2, STX4, STX7, STXBP1, STXBP2, STXBP3, SUSD2, SVIL, SYNCRIP, TAGLN2, TALDO1, TAOK1, TAOK3, TARS1, TBC1D10A, TBC1D10B, TBCA, TBCD, TBXA2R, TCP1, TENM3, TES, TF, TFG, TFRC, TGFBR1, TGM1, TGM3, THBS1, THOP1, TJP1, TJP2, TKT, TLN1, TLN2, TM4SF1, TM7SF3, TM9SF2, TMBIM1, TMC6, TMC7, TMEM106B, TMEM132A, TMEM237, TNFAIP2, TNFRSF10A, TNFSF9, TNPO1, TNS1, TNS3, TPI1, TPM3, TPM4, TPP2, TPT1, TRAF7, TRIP10, TRIP13, TRIP6, TSG101, TSN, TTC39C, TTC7A, TTLL12, TTYH3, TUBA1B, TUBA4A, TUBB, TUBB4B, TUBB6, TWF2, TXNRD1, TYK2, TYMS, UAP1, UBA1, UBA52, UBA6, UBE2L3, UBE2M, UBE2N, UBE2V1, UBTD1, UGP2, UNC45A, UPF1, USP14, USP5, USP6NL, USP7, USP8, USP9X, UTRN, VAMP3, VAMP7, VAMP8, VANGL1, VARS1, VASP, VAT1, VCL, VCP, VIM, VPS26A, VPS28, VPS29, VPS35, VPS4A, WARS1, WASF2, WASL, WBP2, WDR1, WDR44, WDR48, WIPF2, WLS, WNT5A, WWP1, XPNPEP1, XPO1, XPR1, YARS1, YBX1, YES1, YKT6, YWHAB, YWHAE, YWHAG, YWHAH, YWHAQ, YWHAZ, ZC3HAV1, ZDHHC5, ZYX

Column: JEV2-15-e70394-s001.xlsx-Venn-Gene_names_3
Genes (1002): AARS1, ABCB1, ABCB6, ABCC1, ABCC2, ABCC4, ABCC5, ABCG2, ABI1, ACLY, ACP1, ACSL4, ACTA1, ACTB, ACTG1, ACTN1, ACTN4, ACTR2, ACTR3, ADAM10, ADAM15, ADAM17, ADCY9, ADGRG2, ADSL, ADSS2, AGRN, AHCY, AHCYL1, AHNAK, AHSA1, AIDA, AKR1A1, ALDH16A1, ALDH3B1, ALDH9A1, ALDOA, ALDOC, ALPL, ALPP, ANKH, ANKRD50, ANLN, ANO6, ANTXR1, ANXA1, ANXA11, ANXA2, ANXA3, ANXA4, ANXA5, ANXA6, ANXA7, AP1B1, AP2A1, AP2A2, AP2B1, AP2M1, APEH, APOB, APRT, ARF1, ARF6, ARG1, ARHGAP18, ARHGAP39, ARHGDIA, ARL8B, ARPC1B, ARPC3, ARPC4, ARPC5, ARRDC1, ASNS, ASS1, ATAD3C, ATIC, ATP11A, ATP11C, ATP13A3, ATP1A1, ATP1B1, ATP1B3, ATP2B1, ATP2B4, ATP5F1A, ATP5F1B, ATP6V0A1, ATP6V1A, ATRN, ATXN10, AXL, AZGP1, B2M, BACE2, BAIAP2, BAIAP2L1, BASP1, BCAM, BCAR1, BLVRA, BLVRB, BSG, BST2, BTN2A1, BZW1, CA9, CAB39, CACYBP, CAD, CADM1, CADM4, CALD1, CALML5, CALR, CAND1, CAP1, CAPG, CAPN1, CAPN2, CAPZA1, CAPZB, CARMIL1, CASK, CASKIN2, CASP14, CAT, CAV1, CBR1, CBS, CCN1, CCT2, CCT3, CCT4, CCT5, CCT6A, CCT7, CCT8, CD109, CD276, CD2AP, CD44, CD46, CD47, CD55, CD58, CD59, CD63, CD81, CD9, CDC37, CDC42, CDC42BPA, CDC42BPB, CDC50A, CDH10, CDK1, CELSR2, CEMIP2, CEP55, CFB, CFI, CFL1, CFL2, CHMP2A, CHMP6, CHORDC1, CIB1, CIT, CKB, CLIC1, CLIC4, CLMP, CLSTN1, CLTC, CLU, CMBL, CMPK1, CNDP2, CNNM3, CNOT12, CNP, COL12A1, COL18A1, COL4A1, COL4A2, COL5A1, COL6A1, COL6A3, COPA, COPB1, COPG1, COPS4, CORO1B, CORO1C, COTL1, CPNE1, CPNE3, CPNE8, CPS1, CRABP2, CRKL, CSE1L, CSK, CSNK1G3, CSPG4, CSRP1, CSTA, CTH, CTNNA1, CTNNAL1, CTNND1, CTPS1, CTSZ, CTTN, CUL4A, CXADR, CXCR4, CYFIP1, CYRIB, CYSTM1, DAB2, DAG1, DBN1, DBNL, DCD, DDAH1, DDB1, DDR1, DDR2, DDX19A, DDX21, DDX3X, DDX5, DHX15, DHX9, DIAPH1, DIP2B, DLG1, DLG3, DMD, DNAJA1, DNAJA2, DNAJB4, DNM2, DOCK10, DOCK7, DOCK9, DPP3, DPYSL2, DSC1, DSC2, DSG1, DSG2, DSP, DSTN, DYNC1H1, DYNC1I2, DYNC1LI1, ECEL1, EDF1, EDIL3, EEF1A1, EEF1D, EEF1G, EEF2, EFNB1, EFR3A, EFTUD2, EGFR, EHD1, EHD2, EHD4, EIF2S3, EIF3B, EIF3C, EIF3E, EIF3K, EIF3L, EIF3M, EIF4A1, EIF4B, EIF5, EIF5A, ELMO2, ENAH, ENG, ENO1, EPB41, EPB41L1, EPB41L2, EPHA2, EPHB4, EPPK1, EPRS1, EPS15, EPS15L1, ERBB2, ERBIN, ERC1, EZR, F10, F11R, FABP3, FAM171A2, FAM234A, FARP1, FARP2, FASN, FAU, FBLN1, FBLN2, FDPS, FERMT1, FERMT2, FH, FKBP1A, FKBP4, FLNA, FLNB, FLOT1, FLOT2, FLVCR1, FMNL1, FMNL2, FN1, FOLR1, FRMD8, FSCN1, FTH1, FYN, G6PD, GAPDH, GART, GCN1, GDI1, GDI2, GFPT1, GGCT, GGH, GGT1, GIPC1, GIT1, GLRX3, GMPS, GNA11, GNA13, GNAI1, GNAI2, GNAI3, GNAO1, GNAQ, GNAS, GNB1, GNB2, GNB4, GNG12, GOLGA7, GOT1, GPC1, GPI, GPRIN1, GRB2, GSN, GSPT1, GSR, GSS, GYS1, H1-4, H2AC14, H2AC6, H2BC13, H3C15, H4C1, HBB, HDGF, HINT1, HLA-A, HLA-C, HMGCS1, HNRNPA1, HNRNPA2B1, HNRNPC, HNRNPK, HNRNPU, HP, HPD, HPX, HRAS, HSP90AA1, HSP90AB1, HSP90B1, HSPA1B, HSPA4, HSPA4L, HSPA5, HSPA8, HSPA9, HSPB1, HSPD1, HSPG2, HSPH1, HTATIP2, HTRA1, HYCC1, IARS1, ICAM1, IDE, IDH1, IGF1R, IGF2R, IGSF3, IGSF8, IL1RAP, ILK, IMPDH2, INPP5A, INSR, IPO4, IPO5, IPO7, IQGAP1, IQGAP3, IST1, ITGA1, ITGA2, ITGA3, ITGAV, ITGB1, ITGB3, ITGB5, ITIH4, ITSN1, JAK1, JUP, KIDINS220, KIF14, KIF23, KIF5B, KIRREL1, KPLCE, KPNA2, KPNA6, KPNB1, KPRP, KRAS, KRT18, L1CAM, LAMA1, LAMA5, LAMB1, LAMC1, LAMP1, LAMP2, LANCL1, LAP3, LASP1, LDHA, LDHB, LDLR, LGALS1, LGALS3BP, LHFPL2, LIFR, LIMA1, LIN7C, LLGL1, LLGL2, LMNB1, LOXL2, LRPPRC, LRRC57, LRRC8A, LSR, LTA4H, LYN, LYPD3, M6PR, MACROH2A1, MAP2K2, MAP4K4, MAPK1, MARCKS, MARCKSL1, MARK2, MAT2A, MCAM, MCC, MELTF, MEP1A, MET, MICA, MIF, MINK1, MISP, MME, MMP12, MMP15, MOB1A, MPP7, MPZL1, MSLN, MSN, MTHFD1, MTOR, MVB12A, MYH10, MYH9, MYL6, MYO10, MYO1B, MYO1C, MYO1E, MYOF, NACA, NAMPT, NANS, NAP1L1, NAP1L4, NAPA, NAPRT, NARS1, NCCRP1, NCKAP1, NCSTN, NDFIP2, NDRG1, NECTIN2, NF2, NHERF1, NHERF2, NHSL3, NIBAN1, NIBAN2, NME1, NME2, NOS1AP, NOTCH1, NOTCH2, NPEPPS, NPR1, NPTN, NQO1, NRAS, NRDC, NUCLEOLIN, NUMB, OBSL1, P4HB, PA2G4, PABPC1, PACSIN2, PACSIN3, PAFAH1B1, PAICS, PAIP1, PAK2, PAK4, PALM, PARK7, PARP1, PARVA, PCBP1, PCBP2, PCDH17, PCDH7, PCNA, PCSK9, PDCD10, PDCD5, PDCD6, PDCD6IP, PDIA3, PDIA4, PDLIM1, PEBP1, PFAS, PFDN1, PFKL, PFKM, PFKP, PFN1, PGAM1, PGD, PGK1, PGLYRP2, PGM1, PHACTR4, PHGDH, PHLDA3, PI4KA, PIP4K2A, PIP5K1A, PITPNB, PKM, PKN2, PKP1, PKP3, PLAUR, PLCB3, PLCD3, PLCL2, PLEC, PLIN3, PLP2, PLS3, PLSCR1, PLXNA1, PLXNB2, PLXND1, PNP, PODXL, POR, PPAT, PPFIA1, PPFIBP1, PPIA, PPP1CA, PPP1R12A, PPP1R14B, PPP1R16A, PPP1R18, PPP2CA, PPP2R1A, PPP2R2A, PPP2R5D, PPP3CA, PPP5C, PRDX1, PRDX2, PRDX6, PRKAR1A, PRKDC, PROSER2, PRSS56, PSAT1, PSEN1, PSMA1, PSMA4, PSMA5, PSMA6, PSMB4, PSMB5, PSMB6, PSMC2, PSMC5, PSMC6, PSMD11, PSMD2, PSMD3, PSMD7, PSPH, PTGFRN, PTK2, PTP4A1, PTPN11, PTPRF, PTPRJ, PTPRK, PTPRS, PVR, PXDN, RAB10, RAB11B, RAB13, RAB14, RAB18, RAB1A, RAB1B, RAB21, RAB22A, RAB23, RAB2A, RAB34, RAB35, RAB4A, RAB5A, RAB5C, RAB6A, RAB7A, RAB8A, RAB8B, RAB9A, RAC1, RACGAP1, RACK1, RALA, RALB, RAN, RANBP1, RAP1A, RAP1B, RAP2B, RAP2C, RASA3, RBBP7, RDX, RHBDF2, RHEB, RHOA, RHOB, RHOC, RHOF, RHOG, RIPOR1, RNF149, RNH1, RNPEP, ROBO1, ROCK2, ROR1, ROR2, RP2, RPL10, RPL10A, RPL11, RPL12, RPL13, RPL13A, RPL14, RPL15, RPL17, RPL18, RPL18A, RPL19, RPL21, RPL22, RPL23, RPL23A, RPL24, RPL26, RPL27, RPL27A, RPL28, RPL29, RPL3, RPL30, RPL31, RPL34, RPL35, RPL36, RPL36AL, RPL4, RPL5, RPL6, RPL7, RPL7A, RPL8, RPL9, RPLP0, RPLP2, RPN1, RPS10, RPS11, RPS12, RPS13, RPS14, RPS15, RPS15A, RPS16, RPS17, RPS18, RPS19, RPS2, RPS20, RPS21, RPS23, RPS25, RPS26, RPS27, RPS28, RPS3, RPS3A, RPS4X, RPS5, RPS6, RPS6KA3, RPS7, RPS8, RPS9, RPSA, RRAS, RRAS2, RRM1, RSPRY1, RTN4, RTN4RL2, RUVBL1, RUVBL2, S100A10, S100A11, S100A4, S100A6, S100A8, S100A9, SBSN, SCAMP4, SCARB1, SCARB2, SCRIB, SDC1, SDC2, SDCBP, SELENBP1, SEPTIN10, SEPTIN11, SEPTIN2, SEPTIN7, SEPTIN9, SERBP1, SERPINB1, SERPINB12, SERPINB3, SERPINB6, SFN, SH3BP4, SH3GL1, SHC1, SHCBP1, SLC12A2, SLC16A1, SLC16A3, SLC16A6, SLC19A1, SLC1A4, SLC1A5, SLC22A5, SLC26A2, SLC26A6, SLC29A1, SLC2A1, SLC2A3, SLC30A1, SLC38A1, SLC38A2, SLC39A10, SLC39A14, SLC39A6, SLC3A2, SLC43A1, SLC43A3, SLC44A1, SLC44A2, SLC46A1, SLC4A2, SLC52A2, SLC5A3, SLC5A6, SLC6A6, SLC6A9, SLC7A1, SLC7A2, SLC7A5, SLC7A6, SLCO4A1, SLK, SMOC1, SMPDL3B, SNAP23, SNAP25, SND1, SNTB1, SNTB2, SNX1, SOD1, SORD, SPECC1, SPTAN1, SPTBN1, SQSTM1, SRGAP1, SRGAP2, SRI, ST13, STEAP3, STIP1, STK10, STK24, STK26, STOM, STON2, STRAP, STX2, STX4, STX7, STXBP1, STXBP2, STXBP3, SVIP, SYNCRIP, TAGLN2, TALDO1, TAOK1, TARS1, TBC1D10A, TBC1D10B, TBCA, TBXA2R, TCP1, TENM3, TES, TF, TFRC, TGFBR1, TGM1, TGM3, THBS1, THOP1, TJP1, TJP2, TKT, TLN1, TLN2, TM4SF1, TMBIM1, TMC6, TMC7, TMEM106B, TMEM132A, TMEM237, TNFAIP2, TNFRSF10A, TNFSF9, TNPO1, TNS1, TNS3, TOM1L1, TPI1, TPM3, TPM4, TPP2, TPT1, TRAF7, TRAPPC3, TRIP10, TRIP13, TSG101, TSKU, TTC7A, TTLL12, TTR, TTYH3, TUBA1B, TUBA4A, TUBB, TUBB4B, TUFM, TWF1, TWF2, TXNRD1, TYK2, UBA1, UBA52, UBE2C, UBE2M, UBE2V1, UBTD1, UGP2, UNC45A, USP14, USP5, USP6NL, USP7, UTRN, VAMP3, VAMP8, VANGL1, VARS1, VASP, VAT1, VCL, VCP, VIM, VPS26A, VPS28, VPS29, VPS35, VPS4A, VTA1, VTN, WARS1, WASF1, WASF2, WDR1, WDR48, WNT5A, XPNPEP1, XPO1, XRCC6, YARS1, YBX1, YES1, YKT6, YWHAB, YWHAE, YWHAG, YWHAH, YWHAQ, YWHAZ, ZC3HAV1, ZDHHC5, ZYX

Column: JEV2-15-e70394-s001.xlsx-GE-Gene_names
Genes (290): AAAS, ABCF3, ABTB2, ACAT2, ACO1, AFDN, AGFG1, AIFM2, ALDH7A1, ANKFY1, ARF4, ARHGAP18, ARHGAP39, ARHGEF1, ARHGEF7, ATP11A, ATP5F1A, ATP5F1B, ATP6V1C1, BAG2, BAG5, BCL2L12, BMPR1A, BPNT1, BZW2, C2, CADM1, CADM4, CALML5, CARHSP1, CARMIL1, CASKIN2, CBARP, CCNY, CCNYL1, CD151, CD70, CD82, CD99L2, CDC123, CDC42EP4, CDCA3, CHMP1B, CHMP4B, CLDND1, CLMP, CLTA, CNN2, CNNM4, CNOT12, COPS3, COTL1, CPD, CRK, CSDE1, CSNK1G3, CTDSP1, CTSD, CUL1, CYSTM1, DAAM1, DAB2IP, DIAPH1, DLG5, DNAJB1, DNAJC7, DOCK1, DOCK5, DOCK7, DSG4, DTYMK, EDF1, EEF1B2, EFR3B, EHBP1L1, EIF1AX, EIF4A3, EIF4B, EIF4G1, EIF4H, ELMO2, ELP1, ENAH, ENTPD2, EPB41L5, EPS15, ERC1, ETF1, FAS, FBLN2, FRMD8, GALK1, GDA, GIPC3, GIT1, GLO1, GLOD4, GMFB, GNA12, GNE, GPR37, GPRIN1, GRK6, GSDMA, GSDME, GSK3B, GTPBP2, HEBP1, HGH1, HGS, HIP1R, HSPBP1, IFITM1, IFT25, IL10RB, IL17RA, IL6ST, IMPA1, IMPA2, IMPDH2, INPP5A, IPO9, ITGA5, ITGA6, ITGB1BP1, ITSN1, JOSD1, KPLCE, KPNA1, KPNA6, KRAS, KYNU, LARS1, LGALS3, LMNA, LMO7, LPP, LRFN1, LRP6, LTBR, LYPLA1, MACF1, MDH1, ME1, MGRN1, MINK1, MPZL2, MRI1, MYL12A, MYO9B, NAA50, NAMPT, NCCRP1, NCK1, NCS1, NEDD9, NHSL3, NIBAN1, NME2, NPR3, NSF, NSFL1C, NT5E, NUDT5, NUMB, NUP93, OLA1, OLR1, OSBP, PAIP1, PALLD, PAPSS2, PARVA, PARVB, PCBP2, PCDH1, PDAP1, PDE10A, PDLIM5, PGLS, PHLDB1, PHLDB2, PI4K2A, PIP4K2C, PKN2, PKP1, PKP4, PLD1, PLEKHO2, PLSCR3, PMM2, POF1B, PPM1H, PPME1, PPP1CB, PPP1R12A, PPP1R14B, PPP2R1B, PPP5C, PRAG1, PRKAR1A, PRMT1, PRNP, PRSS23, PSEN1, PSMA7, PSMC1, PSMC3, PSMD12, PSMD9, PTGES3, PTP4A2, PTPN23, PTPRA, PXN, RAB20, RAP2B, RAPH1, RASAL2, ROCK1, ROCK2, RRM2, S100A8, SBDS, SBSN, SDC4, SEPTIN6, SERPINB12, SKP1, SLC12A7, SLC22A5, SLC26A2, SLC39A10, SLC46A1, SLC4A7, SLC6A8, SLC7A11, SLK, SMC4, SMS, SNAP29, SNTB1, SNX17, SNX27, SNX5, SORBS2, SPAG1, SPECC1, SRC, STAT1, STK38, STON2, STRAP, STX3, SUSD2, SWAP70, TAOK3, TBCD, TENM3, TES, TGM3, TIMP3, TINAGL1, TJP2, TKFC, TMC6, TMC7, TNFRSF10A, TNS3, TRIP10, TRIP6, TSN, TSPAN14, TTC39C, TXNIP, TYMP, TYMS, UAP1, UBA6, UBE2L3, UBE2N, USP8, VASP, WASL, WBP2, WDR44, WLS, WWP1, XRCC5, YARS1

Column: JEV2-15-e70394-s001.xlsx-GE-Gene_names_1
Genes (108): ABCB1, AK1, ALPL, ANO6, ANXA5, APOB, ATAD3C, ATP2C1, ATP6V1B2, BACE2, CANX, CAT, CCN1, CD2AP, CDH10, CEP55, CFB, CFI, COASY, COL6A1, COL6A3, COPB1, COPG1, CPM, CRLF1, CSTB, CTSZ, CUL4A, DBNL, DHX15, DRG1, DSC2, DYNC1LI1, EIF3A, EIF5, FAU, FBLN1, GALNT2, GGT1, GSN, GTPBP4, H2AC6, HBB, HDGF, HDLBP, HNRNPA1, HNRNPC, HNRNPU, HP, IGF2R, IGK, ILF3, ITGB3, ITIH4, LHFPL2, LMNB1, MACROH2A1, MCM5, MEP1A, MISP, NAA15, NACA, NDFIP2, NHS, NPM1, PDIA3, PDIA4, PFDN1, PGLYRP2, PHLDA3, PLK1, PLP2, POR, PSMA4, PSMD7, PSPH, RAB5A, RACK1, RAD23B, RPL10A, RPL13, RPL21, RPL32, RPL5, RPL7, RPLP2, RPS15A, RPS4X, S100A6, SDCBP, SEC31A, SHMT2, SLC26A6, SNX1, STMN1, SYNGR2, TBCA, TF, TFG, TM9SF2, TSKU, TSPAN3, TTR, TWF2, USP9X, VDAC1, WNT5A, XPR1

Column: JEV2-15-e70394-s001.xlsx-GE-Gene_names_2
Genes (329): A2ML1, AAAS, ABCB6, ABCC4, ABCF1, ABCF3, ABTB2, ACAT2, ACO1, ADAM9, ALDH16A1, ANKH, AP1B1, APPL1, ARHGAP1, ARHGAP18, ARHGAP35, ARHGAP39, ARHGEF1, ARHGEF7, ATP11A, ATP2C1, ATP6V0A2, ATP6V0D1, ATP6V1B2, ATP9A, BACE2, BCL2L12, BMPR1A, BPNT1, BROX, C2, CARHSP1, CARS1, CAST, CAV1, CBARP, CCNB1, CCNY, CCNYL1, CD151, CD63, CD82, CD99L2, CDC123, CDC42BPA, CDC42BPB, CDC42EP4, CDCA3, CDSN, CHMP1B, CHMP4B, CLMP, CMIP, COTL1, CPD, CPM, CPNE1, CRK, CRLF1, CSDE1, CSNK1G3, CTDSP1, CTSD, CTSZ, CTTN, CUL3, CYSTM1, DAAM1, DAB2IP, DARS1, DDAH2, DDR1, DHX9, DNAJB1, DNAJC7, DOCK1, DSG4, DTNB, DTYMK, ECPAS, EEF1B2, EFR3B, EIF3D, EIF3G, EIF3H, EIF3I, EIF4B, EIF4G1, EIF4H, ELP1, EML2, ENAH, ENG, EPPK1, EPRS1, EPS15, ERP44, ETF1, FAM120A, FBLN2, GALK1, GALNT2, GDA, GLG1, GLO1, GMFB, GNE, GNPDA1, GNS, GPR37, GPRIN1, GSDME, GSK3B, GTPBP4, H1-2, H1-5, HEBP1, HGH1, HIP1R, HNRNPH1, HNRNPK, HPD, HSPB1, IFITM1, IFNGR1, IL10RB, IL17RA, IL1RAP, IL6ST, IMPA1, IMPA2, INPPL1, IPO9, ITGB1BP1, ITSN2, KIAA0040, KIDINS220, KIFBP, KLHL13, KPNA1, KPNA3, LAMP1, LAMP2, LARP1, LARS1, LGALS3, LGALS7, LMAN1, LMNA, LMO7, LPP, LRP6, LRRC15, LSS, LTBR, MACF1, MAGED2, MAMDC2, MCM5, MDH1, ME1, MGRN1, MME, MRI1, MYO9B, NAA50, NAP1L4, NCK1, NCS1, NDC1, NDFIP2, NHS, NHSL3, NIT2, NOP2, NOTCH1, NPM1, NPR3, NSF, NSFL1C, NT5E, NUMB, OBSL1, OLA1, OSBP, PALLD, PALM, PAPSS2, PCBP2, PDAP1, PDE10A, PDLIM5, PDPK1, PGLS, PHLDB1, PHLDB2, PI4K2A, PIP5K1A, PKN2, PKP1, PKP4, PLD1, PLD3, PLEKHO2, PLIN3, PLK1, PLOD2, PLSCR3, POF1B, PPM1H, PPP2R1B, PRDX5, PRKAR1A, PRMT1, PRNP, PROCR, PRPF19, PRSS23, PSEN1, PSMA7, PSMC1, PSMD12, PSMD9, PTP4A2, PTPN23, PTPRA, RAB20, RAD23B, RAPH1, RASA2, RASAL2, RHOBTB3, RNF13, ROCK1, RPL15, RPL27, RPL3, RPL32, RPL34, RPL36, RPL36AL, RPL37A, RPL7A, RPL9, RPLP0, RPS15A, RPS21, RPS23, RPS25, RPS26, RPS6, RRM2, RTCB, S100A4, S100A8, S100A9, SCAMP1, SCAMP3, SCARB2, SERPINB3, SERPINB5, SERPINH1, SKP1, SLC12A7, SLC19A1, SLC22A5, SLC25A5, SLC26A2, SLC31A1, SLC39A1, SLC4A7, SLC6A8, SLC7A11, SLK, SMC2, SMC4, SNAP29, SND1, SNX17, SNX5, SNX9, SORBS2, SPAG1, SPART, SQSTM1, SRC, STAM, STAT1, STON2, STUB1, STX3, SUSD2, SVIL, TAOK3, TFG, TGM3, TJP2, TM7SF3, TM9SF2, TMC6, TMC7, TMEM106B, TPP2, TRIP10, TRIP6, TTC39C, TUBA4A, TUBB6, TXNIP, TYMS, UAP1, UBA6, UBE2L3, UGDH, UPF1, USP8, USP9X, VAMP7, WASF2, WASL, WBP2, WDR44, WIPF2, WLS, WWP1, XPR1, YARS1, YBX1

Column: JEV2-15-e70394-s001.xlsx-GE-Gene_names_3
Genes (116): ABCB1, ACTA1, ACTR1A, ADGRG2, AFAP1, AFDN, AK1, ALDH1L1, ANKFY1, ANKRD50, ANO6, APOB, ARPC5, ATP6V1C1, AXL, BAG2, BCAR1, C1orf226, CCN1, CD2AP, CD81, CDH10, CIT, CLSTN1, CLU, COASY, COL6A1, COPS3, CRKL, CSPG4, CSRP1, DSC2, EDF1, EFNB1, EIF3F, EIF3K, ENO3, EPB41L5, FBLN1, GCLM, GGH, GNA12, GSTM3, GTPBP2, H2AC6, HBB, HDGF, HINT1, HYCC1, ITGA1, ITGA5, ITIH4, KPLCE, LHFPL2, LMNB1, LPL, LSR, LYZ, MACROH2A1, MFGE8, MISP, MMP12, NAPG, NAPRT, NCCRP1, NEDD9, NUP93, OLR1, PARVB, PFDN1, PGLYRP2, PHLDA2, PHLDA3, PIR, PLS1, PNP, POR, PRAG1, PSMA4, PSMD7, PSPH, PTGES3, PUS1, RAB18, RAB5A, RANGAP1, RPL35, RTN4, S100A6, SBSN, SCAMP4, SDC4, SEPTIN10, SEPTIN6, SHCBP1, SLC39A14, SNX1, SRGAP3, STEAP3, STMN1, SVIP, TANC1, TKFC, TM4SF1, TMEM132A, TOM1L1, TRAPPC3, TSKU, TSPAN3, TUFM, TWF1, UBE2C, VTA1, VTN, XRCC5, XRCC6

Column: JEV2-15-e70394-s001.xlsx-GE-Gene_names_4
Genes (247): ABCB1, ABCC5, ABCF3, ABTB2, ACO1, AFAP1, AFDN, AIFM2, ALDH7A1, ANKFY1, ANKRD50, APOB, ARF4, ARHGAP39, ARHGEF1, ARHGEF7, ATP5F1A, ATP5F1B, ATP6V0D1, ATP6V1C1, ATRN, B2M, BAG2, BAG5, BCAR1, BPNT1, BZW2, C1orf226, CADM1, CARHSP1, CBARP, CCNY, CCNYL1, CD151, CD59, CD70, CD81, CD82, CD99L2, CDC42BPA, CDC42BPB, CDCA3, CELSR2, CLDND1, CLMP, CLTA, CMIP, CNN2, CNNM4, CNOT12, COL6A3, COPA, COPG1, COPS3, COTL1, CUL1, CUL3, CYSTM1, DAB2IP, DDR1, DLG5, DNAJB1, DOCK1, DOCK5, DOCK7, DSG4, DTYMK, ECPAS, EDF1, EFR3B, EHBP1L1, EIF1AX, EIF4G1, EIF4H, ELP1, ENAH, ENTPD2, ERBB2, FAM171A2, FAS, FAU, FBLN2, FKBP1A, GCLM, GCN1, GIPC3, GIT1, GNA12, GNAO1, GNE, GNG12, GPRIN1, GSK3B, HBB, HGS, HINT1, HIP1R, HSPBP1, HYCC1, IFITM1, IFT25, IGSF3, IL10RB, IL1RAP, IL6ST, IPO4, ITGA5, ITGA6, ITGB1BP1, JOSD1, KIAA0040, KIDINS220, KPLCE, KPNA3, KPNA6, LAMP2, LARS1, LDLR, LGALS1, LMO7, LPP, LRFN1, LRP6, MCC, ME1, MGRN1, MISP, MPZL2, MTOR, MYO9B, NAA50, NCAPD2, NEDD9, NF2, NIBAN1, NME2, NOS1AP, NT5E, NTMT1, NUP93, OSBP, PAIP1, PAK4, PAPSS2, PARVB, PCDH1, PDCD5, PHLDA3, PHLDB1, PHLDB2, PI4K2A, PKP4, PLD1, PLEKHO2, PLSCR3, PMM2, PPP1R14B, PPP1R16A, PPP2CA, PRAG1, PRSS23, PSMD9, PTGES3, PTHLH, PTK2, PTP4A2, PTPN23, PUS1, PXN, RAB13, RAB23, RANGAP1, RAP2C, RAPH1, RASA2, ROCK1, ROCK2, ROR1, RPL36, RPL36AL, RPL9, RPS10, RPS25, RPS28, RSPRY1, RTN4RL2, S100A10, S100A11, S100A4, SBSN, SDC4, SERPINB12, SKP1, SLC26A2, SLC39A10, SLC4A7, SLC6A8, SLC7A6, SLK, SMC4, SNAP29, SNX17, SORBS2, SPART, SPECC1, SRGAP3, STK38, STX11, SUSD2, SVIP, TANC1, TBCA, TENM3, TGM3, TIMP3, TINAGL1, TJP1, TKFC, TLN2, TMBIM1, TMC6, TMC7, TNS1, TNS3, TOM1L1, TRAF7, TRAPPC3, TSN, TSPAN14, TTLL12, TWF1, TWF2, TXNDC17, TXNIP, UBA6, UBE2C, UBE2L3, UBE2N, UBTD1, USP43, UTRN, VASP, VPS28, WDR44, WDR48, WIPF2, WWP1

Column: JEV2-15-e70394-s001.xlsx-GE-Gene_names_5
Genes (148): A2ML1, ACO2, AK1, ALDH16A1, ALPL, ANLN, ANO6, ATP2C1, ATP6V1B2, BACE2, CALR, CANX, CAPN1, CAT, CCN1, CCNB1, CDH10, CEP55, COASY, COL18A1, COL6A1, COPB1, CPM, CPNE1, CRK, CRLF1, CTDSP1, CTSD, CTSZ, DARS1, DBNL, DRG1, DSC2, DSP, DYNC1LI1, EEF1B2, EIF3A, EIF3I, EIF5, EIF6, GALNT2, GANAB, GLG1, GNPDA1, GOT2, GTPBP4, H1-2, H1-4, H2AC6, HDLBP, HNRNPA2B1, HNRNPC, HNRNPH1, HNRNPK, HNRNPU, HSPA9, HSPB1, HSPD1, IGK, ILF3, IMPA2, INPPL1, ITGB3, LCN1, LGALS3, LGALS7, LMNA, LMNB1, LRRC15, LYZ, MACROH2A1, MAMDC2, MEP1A, NDFIP2, NOP2, NUCLEOLIN, P4HB, PDIA3, PDIA6, PDPK1, PGLYRP2, PKP1, PLK1, PLP2, POF1B, PPIB, PRPF19, PSMB1, PSMD1, PSMD13, PSMD4, PSMD5, PSMD7, PSPH, RAB5A, RAD23B, RBBP4, RBBP7, RPL10A, RPL13, RPL14, RPL19, RPL21, RPL32, RPL37A, RPL5, RPL7, RPL7A, RPL8, RPS2, RPS3A, RPS4X, RPS6, RPS8, S100A8, S100A9, SCAMP3, SEC31A, SERBP1, SERPINB3, SERPINB5, SERPINH1, SFN, SHMT2, SLC31A1, SLC39A1, SMC2, STMN1, STUB1, SYNCRIP, SYNGR2, TALDO1, TFG, TGM1, TM9SF2, TSPAN3, TTR, TUBB6, TUFM, TYMP, UCK2, UGDH, UPF1, USP9X, VDAC1, VIM, XPR1, XRCC6

Column: JEV2-15-e70394-s001.xlsx-GE-Gene_names_6
Genes (273): AAAS, ABCB6, ABCC5, ABCF1, ABCF3, ABTB2, ACO1, ALDH16A1, ANKH, AP1B1, APOB, APPL1, ARHGAP1, ARHGAP35, ARHGAP39, ARHGEF1, ARHGEF7, ATP11A, ATP2C1, ATP6V0A1, ATP6V0A2, ATP6V0D1, ATP9A, ATRN, BAG5, BMPR1A, BPNT1, BROX, C2, CARS1, CAST, CAV1, CBARP, CCNYL1, CD151, CD59, CD63, CD81, CD82, CD99L2, CDC42BPA, CDC42BPB, CDCA3, CDSN, CELSR2, CLMP, CLTA, CMIP, CNNM4, CNOT12, COL6A3, COPA, COPG1, COTL1, CPD, CRLF1, CSTB, CUL3, CUL4A, CYSTM1, DAB2IP, DDAH2, DDR1, DHX15, DLG5, DOCK1, DOCK5, DOCK7, DOCK9, DSG4, DTNB, DTYMK, ECPAS, EFR3B, EHBP1L1, EIF1AX, EIF3G, EIF3H, EIF4G1, EIF4H, ELP1, ENAH, ENG, ENTPD2, ERP44, FAM120A, FAM171A2, FAU, FBLN1, FBLN2, FKBP1A, GALNT2, GCN1, GIPC1, GNE, GNG12, GNS, GOLGA7, GPRIN1, GSK3B, GSPT1, H1-2, H1-5, H4C1, HBB, HDLBP, HEBP1, HINT1, HIP1R, HNRNPA1, IFITM1, IFNGR1, IGF2R, IGK, IL10RB, IL1RAP, IL6ST, ILF3, INPPL1, IPO4, ITGB1BP1, ITGB3, ITSN2, KIAA0040, KIDINS220, KLHL13, KPNA3, LAMP1, LAMP2, LARP1, LARS1, LDLR, LGALS1, LGALS7, LMAN1, LMO7, LPP, LRP6, LRRC15, LRRC8A, LSS, MAGED2, MCC, MCM5, ME1, MTOR, MYO9B, MYOF, NAA15, NAA50, NCAPD2, NDC1, NDFIP2, NF2, NHS, NHSL3, NOP2, NOTCH1, NPM1, NT5E, NTMT1, OBSL1, OSBP, PALM, PAPSS2, PCDH7, PDCD5, PDIA4, PHLDA3, PHLDB1, PHLDB2, PI4K2A, PKP4, PLD1, PLD3, PLK1, PLOD2, PLSCR3, PPP1R16A, PRSS23, PSMD9, PTHLH, PTK2, PTP4A2, PTPN23, PTPRK, RAB23, RASA2, RHOBTB3, RNF13, RPL18, RPL22, RPL23, RPL23A, RPL27, RPL28, RPL30, RPL31, RPL32, RPL34, RPL36, RPL36AL, RPL37A, RPL9, RPLP2, RPS10, RPS11, RPS12, RPS14, RPS15A, RPS18, RPS20, RPS21, RPS25, RPS27, RPS28, RPS7, RPS9, RSPRY1, S100A10, S100A11, S100A4, SCAMP1, SCARB2, SLC26A2, SLC26A6, SLC39A1, SLC4A7, SLC6A8, SLC7A1, SLC7A11, SLK, SMC4, SNX17, SNX9, SORBS2, SPART, SPECC1, SVIL, SVIP, TBCA, TBXA2R, TGM3, TM7SF3, TM9SF2, TMBIM1, TMC6, TMC7, TMEM106B, TNS1, TPP2, TRAF7, TRIP6, TSN, TTLL12, TWF2, TXNDC17, TXNIP, UBA6, UBE2L3, UBE2N, UBTD1, USP43, USP8, USP9X, VAMP7, VAMP8, VPS28, WBP2, WDR44, WIPF2, WWP1, XPR1

Column: JEV2-15-e70394-s001.xlsx-GE-Gene_names_7
Genes (127): ACO2, ACP1, ACTR1A, ADGRG2, AFAP1, AK1, ALDH1L1, ALPL, ANKFY1, ANO6, ARPC5, AXL, BAG2, C1orf226, CAPN2, CCN1, CCNB1, CD70, CDH10, CHMP1B, CLDND1, CLSTN1, COASY, COL18A1, COPS4, CRKL, CSRP1, CTSD, DCD, DSP, EDF1, EEF1B2, EFNB1, EIF2S1, EIF3F, EIF3K, EIF6, ENO3, EPB41L5, GANAB, GCLM, GGH, GLO1, GOT2, GSDMA, GSTM3, GTPBP2, H2AC6, HPRT1, HSPBP1, HYCC1, IMPA2, KPLCE, KPRP, KYNU, LCN1, LHFPL2, LMNA, LMNB1, LPL, LYZ, MACROH2A1, MFGE8, MGRN1, MMP12, MTAP, MYH10, MYL12A, NAPG, NCCRP1, NUP93, OLR1, PDIA6, PGLYRP2, PHLDA2, PIR, PKP1, PLS1, POF1B, PPIB, PPME1, PPP1CB, PPP5C, PRAG1, PSMB1, PSMC5, PSMD13, PSMD4, PSMD7, PSPH, PTGES3, RAB18, RAB5A, RBBP4, RBBP7, RPL35, RTN4, S100A6, SDC4, SEC31A, SEPTIN6, SERPINB3, SHCBP1, SHMT2, SLC39A14, SMS, SNX1, SNX27, STEAP3, STMN1, SWAP70, SYNGR2, TGM1, TKFC, TMEM132A, TOM1L1, TSPAN3, TUFM, TYMP, UCK2, UGDH, VDAC1, VIM, VTA1, VTN, XRCC5, XRCC6
